Paper: PMC9074202
Gene lists read by software from the paper's tables and supplementary files (Rummagene). Names were converted to human gene symbols, whatever the organism studied; row order is not kept.

Column: 12859_2022_4692_MOESM2_ESM.xlsx-Human-DE-circRNAs-Unnamed_7
Caption: from human brain tissue samples from neuronal differentiation datasets or individuals with neurodevelopmental diseases [**2**]  Additional file 2: Table S2. The CircMiMi-identified circRNA-miRNA-mRNA axes. The supporting data for human-mouse orthologous circRNAs, circRNA-miRNA axes, miRNA-mRNA axes, and the relevance of the target genes to ASD were provided
Genes (40): UNC79, MAN2A1, ATRNL1, KLHL24, ZNF638, TMCC1, EIF4G3, NRXN1, ATP2C1, FAT3, PKN1, FAM216A, BICD1, SLC39A10, PCCA, ARHGEF7, ASIC2, CNTNAP5, ARID1A, SSBP2, ATE1, CBFA2T2, NALCN, STK39, SLC4A7, CCDC66, ATG5, UBAP2, PPP4R1, ZNF236, ERC1, CYP2U1, ADGRB3, NME7, CPSF6, ZMYM2, SFMBT2, SATB2, MLIP, DLG1
